Paper: PMC8131158
Source: Rummagene, which extracts columns of genes from supplementary tables. Genes are given as human symbols even where the study used another organism, and not in the table's order.

Column: JHE2021-9987441.nxml--Unnamed_0
Caption: **Table 3**  Comparison of protein expression levels of D1, D2-like dopamine receptors, DAT, and BDNF in rat VTADRD1DRD5DRD2DRD3DRD4DATBDNF
Genes (7): DRD4, DRD1, DRD3, BDNF, DRD2, DRD5, SLC6A3
